Paper: PMC6486989
Source: Rummagene, which extracts columns of genes from supplementary tables. Genes are given as human symbols even where the study used another organism, and not in the table's order.

Column: 13100_2019_158_MOESM3_ESM.xlsx-5_CAGE_in_TFBSs_in_TEs_in_BC_pr-Gene_Name
Caption: lncRNAs with putative TE-derived promoters by intersection with TSSs and TFBSs. Of the ~ **3**  TEs with putative promoter activity: contains the list of genomic locations for TEs with putative promoter activity in breast cancer (XLSX 19 kb)
Genes (36): FAM171B, GREB1, CFAP144, ACTL8, SEC14L2, TMC5, IFI27, AK4, PKIB, RFLNA, TMEM45B, IL6, SYT1, STK31, GNMT, GLDN, CXADR, CREB3L4, SYCP1, BATF, CCN5, FABP6, PRRG4, HES2, LANCL2, SLC35G2, MLPH, HERC6, CFAP251, ARID3A, ADAMTSL4, TCEAL3, SCIN, PSAT1, ORC6, ST3GAL6
